Gene lists read by software from the paper's tables and supplementary files (Rummagene). Names were converted to human gene symbols, whatever the organism studied; row order is not kept.

Genes (20): ANTXR2, ATP9A, CCR1, HLA-DRB1, LGALS3BP, NCKAP1, NINL, NIPSNAP3A, OAS1, OAS3, PDZD4, PLSCR1, SLC25A29, SPATS2L, TMEM255A, TPRG1L, VAMP2, XAF1, ZNF154, ZNF875
Column: 41598_2024_62325_MOESM1_ESM.pdf-16-Gene_Name

Genes (17): ATF3, CD163, DIP2A, HINT3, HLA-DRB1, JAK3, LAMA2, MAST3, MYO6, RNF168, SIGLEC7, TMEM255A, TOMM40L, UBASH3B, ZNF418, ZNF441, ZNF595
Column: 41598_2024_62325_MOESM1_ESM.pdf-18-Unnamed_0

Paper: PMC11156641
